Paper: PMC12153055
Gene lists read by software from the paper's tables and supplementary files (Rummagene). Names were converted to human gene symbols, whatever the organism studied; row order is not kept.

Column: om5c00082_si_001.pdf-0-Atom_1
Genes (14): BBS9, C12orf57, C2, C3, C4A, C5, C6, C7, C9, NUCLEOLIN, PLAC8, POLR3H, SUPT20H, TBL1XR1
